Paper: PMC6347554
Gene lists read by software from the paper's tables and supplementary files (Rummagene). Names were converted to human gene symbols, whatever the organism studied; row order is not kept.

Column: v1.xml-Table_1-Genes
Genes (32): AKT2, ATF4, BCL2, BCL2L11, CCND3, CDC37, CDK2, CDK4, CDKN1A, CDKN1B, COMP, CREB3L4, CSF3R, FGFR4, FN1, GNG12, GSK3B, HSP90AB1, ITGB7, JAK1, MCL1, MYB, NFKB1, PGF, PIK3CA, PPP2R5C, PTEN, RBL2, STK11, YWHAB, YWHAH, YWHAQ

Column: v1.xml-Table_2-Genes
Genes (28): ATF4, CACNA1S, DUSP3, DUSP6, ELK4, FGFR4, FOS, GADD45B, GNG12, GRB2, HSPA1A, HSPA8, KRAS, MAP2K1, MAP3K4, MAP3K7, MAPK1, MAPK8IP2, MKNK2, MYC, NFKB1, PRKCB, RAC2, RAC3, RAF1, RAP1A, RAP1B, TNFRSF1A
